Paper: PMC5801906
Gene lists read by software from the paper's tables and supplementary files (Rummagene). Names were converted to human gene symbols, whatever the organism studied; row order is not kept.

Column: mmc1.docx-1-Illumina_Gene_ID
Genes (146): A2M ABI3BP ACOD1 ACSL5 ADAMDEC1 ADH1A AKAP12 AKR1C2 AKR1C4 ALB ALDH1A1 ALDH1A3 ALDOC ANLN ARC ASCL2 BAMBI BNIP3 CA2 CCL11 CCL20 CCL3 CCL3L1 CCL3L3 CCL5 CD38 CD74 CDCA3 CEACAM1 CEP55 CFB CFH COL1A1 COL3A1 CRYAB CX3CL1 CXCL11 CXCL12 CXCL6 CXCL9 CYB5A CYP26B1 DHDH DNAJB1 EGR1 FABP3 FAM167A FAM20A FDPS FOS FOSB FZD8 GADD45A GADD45B GADD45G GCH1 GDF15 GNA15 H3C3 H4C3 HAO2 HAS3 HECW2 HLA-DRA HLA-DRB1 HLA-DRB4 HLA-F HMMR HMOX1 HNMT HSD11B1 HSPA1A HSPA1B HSPA2 HSPA6 ID1 ID2 ID3 IDO1 IFI27 IFI44L IGFBP7 IL18BP IL24 IL32 IL4I1 INSIG2 KIF11 KIFC1 KLF4 LIPG MELK MMP10 MUC1 MXRA5 MYH11 NCAPG NDP NOD2 NUSAP1 NXF1 OAS1 P3H2 P4HA1 P4HA2 PBK PCLAF PDK4 PI3 PLAU PRC1 PSTPIP2 RAB38 RARRES1 RASD1 RDH10 RGS16 RGS2 RGS4 RHOU RNF146 RRM2 RUNX3 SAA1 SCARA3 SCG5 SEPTIN4 SLC26A4 SLC2A1 SLC2A3 SLC2A5 SLC30A1 SLC7A11 SNAI1 TDO2 TMT1A TNFSF10 TNFSF13B TOP2A TSPAN13 UBD UBE2C VAMP8 VCAM1 WNK4 ZCCHC12
